Source: Rummagene, which extracts columns of genes from supplementary tables. Genes are given as human symbols even where the study used another organism, and not in the table's order.

Genes (9): PHACTR1, INSR, PRKAG2, WDR72, MPPED2, SHROOM3, FGF5, ADRB1, TCF7L2
Column: NIHMS1846925-supplement-Supplementary_Figures_and_Tables.pdf-2-Gene

Paper: PMC10156891
